Paper: PMC12606210
Source: Rummagene, which extracts columns of genes from supplementary tables. Genes are given as human symbols even where the study used another organism, and not in the table's order.

Column: 41598_2025_Article_23009.nxml-Table_1-Name
Genes (13): PTGS2, TNF, TP53, IL6, DNM1, ASS1, CASP3, IL1B, GPT, RELA, AR, BCL2, JUN
